Gene lists read by software from the paper's tables and supplementary files (Rummagene). Names were converted to human gene symbols, whatever the organism studied; row order is not kept.

Genes (21): AQP4, ATP1A2, CALD1, CALU, CDK4, CTSC, FAM107A, GABRB2, HBB, IGF2BP3, ITGB1, MBP, P4HB, POSTN, PRKCB, PTX3, RTN1, SLC1A2, TFPI2, TOP2A, VSNL1
Column: 12885_2023_11637_MOESM1_ESM.docx-1-Name
Caption: the gene expression levels were normalized to the Glyceraldehyde 3-phosphate dehydrogenase (GAPDH). Supplementary Table **1**  Supplementary Material 1

Genes (29): BCAS1, BIRC5, CAPN3, CCDC80, CENPA, CENPF, CNDP1, CNTNAP4, DLGAP5, DLX1, EGFR, EN1, ENPP2, FILIP1L, HOXA10, IGF2BP3, ITM2A, MAG, MBP, MOG, NCAPG, NKX6-2, PBK, PPP1R14A, PTGDS, RBP7, TEAD2, TF, TOP2A
Column: 12885_2023_11637_MOESM1_ESM.docx-2-Name
Caption: the gene expression levels were normalized to the Glyceraldehyde 3-phosphate dehydrogenase (GAPDH). Supplementary Table **1**  Supplementary Material 1

Paper: PMC10655456
